Source: Rummagene, which extracts columns of genes from supplementary tables. Genes are given as human symbols even where the study used another organism, and not in the table's order.

Genes (29): ANXA1, ATP6V1B2, CENPM, COTL1, CSRP1, CTNNB1, EIF3E, GDF15, GINS2, GSTO1, HNRNPH1, IGFBP7, MND1, MPZ, NBL1, NUDT8, OAF, PHLDA1, PLP1, PSMB9, RFC4, S100A11, SLC43A3, SNRPB, TK1, TUBB, TUBG1, UBC, YES1
Column: 42003_2025_9418_MOESM1_ESM.pdf-5-Unnamed_1

Genes (18): ATAD5, CALM2, CCT5, DRAP1, E2F1, ELF1, EMP3, ERBB3, FBXL5, HIBCH, MEF2C, MPG, MYBL2, PLS3, RHOC, SDCBP, SFPQ, TYMS
Column: 42003_2025_9418_MOESM1_ESM.pdf-5-36753604

Paper: PMC12859067
